Paper: PMC8149371
Source: Rummagene, which extracts columns of genes from supplementary tables. Genes are given as human symbols even where the study used another organism, and not in the table's order.

Column: mmc4.xlsx-SupplTable4_moduleEM4-TF-Supplemental_table_4_Genes_in_the_elderly_module_EM4_ranked_by_module_membership_score_Related_to_Figure_2
Caption: and TNFSF11—that had direct relevance to the NF-κB signaling pathway (Figures 2F and S2I; **Table S4**)  Table S4. Genes in the elderly module EM4 ranked by module membership score, related to Figure 2
Genes (2078): MISO1, PAWR, TAB3, ONECUT2, IRF8, ZNF148, ZNF227, WFS1, COMMD1, JUNB, ZBTB25, SATB1, SCMH1, MAP2K5, MATR3, YEATS2, NUP98, CDKN2A, NAIF1, TLE2, ZNF234, RPA2, GPBP1, RORB, MGMT, WNT10B, JARID2, ZFP14, CIRSR, MBD6, JAK2, CERS6, TNFAIP3, TGIF1, SF3A3, ZNF253, ZBTB2, ZNF213, CAPN3, POLR2B, PHTF1, UNKL, IL4, HDAC5, PGS1, CDC6, ZNF292, ZNF808, THRAP3, PRMT3, KMT2A, ARHGEF2, NKRF, STAT5A, TRAF1, PUM3, FZD1, PREB, ZNF200, NRIP3, ERG, TUT1, CREB3, CAT, EXOC2, SNW1, PAX3, KMT2C, ZNF362, CHD3, ZNF667, ARHGEF5, LARP1, ZNF30, DVL3, CHD7, ZNF322, PBX4, ZXDC, TAX1BP1, ZNF683, LZTR1, NFYA, REST, ZKSCAN1, TADA2A, SSBP3, TFEC, ZNF45, SP140, CEBPB, VPS72, FOXO1, SOX7, ZNF584, UBE2V1, RPA4, TFAP2E, ZNF365, TOP2A, TAF5, ZNF84, ETS1, ZNF652, DOT1L, PKNOX1, ICAM1, NOTCH2, NOP2, TRIM22, MYB, ZNF506, FBXO41, ZNF175, TULP4, E2F2, RXRA, SSB, BPNT1, BOD1L1, BTBD8, KAT2A, PRKD2, ZHX3, PLAGL2, IRF9, ZNF551, ZFYVE26, FOXB1, WWOX, NRG1, POGZ, ZNF574, GTF2IRD2, MED21, IKBKB, LGR4, MAP3K7, ZNF737, DMTF1, COMMD7, ZNF285, ZNF165, OGG1, HMG20A, CBLL1, ZNF417, HMGN3, KAT5, PPP1R13L, ZNF778, ZC3H6, LZTFL1, NR2C2, FOXO4, SPHK1, IL6, ZNF275, TSSK4, ZNF407, TRIM3, ZNF268, PIAS4, MAPK14, SCOC, ZNF75A, ZNF136, NFYC, ZNF682, EDA2R, MYEF2, ZNF589, ZMAT3, PCBP3, FBN1, ZBTB48, WT1, NFE2, ZNF267, HDAC8, ZNF552, EDN1, ELK3, POLN, ZNF790, RELN, NOD1, DNTTIP1, TOP2B, FOXK1, SCML2, RFX6, POGK, ZNF33A, ZNF358, OBI1, NR2C1, ZNF76, DDB1, ZNF367, TEF, ZNF420, TRIM52, AEBP2, ZNF414, ST18, ZNF530, GMEB1, ETV1, TAF13, TP63, CLU, ZC3H12A, YY2, SAFB2, DHX34, TP73, LRP8, CARHSP1, RCOR3, DDN, NFAT5, ZNF33B, PAX6, ZNF467, ZBTB8A, EPAS1, GTF3C1, PLXNA4, CHUK, GPBP1L1, ZNF800, ZNF154, TBX21, MAD2L2, NFIA, BBX, ZNF287, TIGD2, TRIM24, ZNF841, SNAPC5, SETD6, THAP9, SP100, MAF, IKBKG, KDM1A, ZNF571, ZNF451, CNOT3, AKNA, PRDM1, RC3H1, FGD1, ZC3H10, ZNF382, TCF12, MED17, ERCC4, ZNF726, TUT7, IRAK3, ATF3, CHD2, TSN, GATAD1, THAP1, KDM3A, STAG1, PLXND1, SMYD3, RORC, ZBED6, ZBTB5, PFDN1, CUL4A, DHX57, PRDM2, ZSCAN26, RPS6KA5, CC2D1A, NCOR1, RWDD3, ZNF587, RNF138, ZFPM1, RFX1, ZNF134, ZNF789, ZNF628, KLF5, ERCC3, CEBPE, TADA2B, EME1, ZNF689, PKHD1, ZNF133, GTF2E2, POLL, MLLT11, ZNF526, MECOM, PHF5A, ZNF14, SP110, ZSCAN2, TGIF2, NOC3L, SERTAD2, EID1, MED15, IL1RAP, SOX12, AEBP1, DNAJC21, ASCC1, ZNF629, ZNF440, ZNF17, MAP3K10, BAG1, ZDHHC19, ZNF135, HNRNPA3, ZMAT4, ZNF486, PRDM15, ZNF879, NR1D2, C1D, SUZ12, ALKBH2, ZNF346, KIN, SOX15, ZFHX4, IFI16, IL10, DNMT3A, UNK, SALL2, PPARGC1B, CXXC4, ZFP41, NLRC3, PLXNB2, RNF4, ZNF830, ZBTB44, TFAP2D, EGR3, ZNF207, CEBPD, PHF1, FOS, ZRANB2, ZNF320, L3MBTL3, NTRK1, ZBTB11, RBM6, GFI1, LHX9, ATMIN, GTF2A1, ENO1, ZNF624, PIAS3, GLA, CUX2, STK36, TFAM, GTF2A2, ETV6, ZNF324, MYCL, MYBL1, PAX5, ZBTB39, ZNF587B, S100A9, ZNF593, H1-3, MLLT1, BCL6, ZNF492, DEAF1, RPL7, HIVEP3, NFATC2, NFX1, ZNF639, HNRNPAB, SSH3, POU2AF1, CRTC1, ARNT2, LTF, CAMTA1, ZNF107, HMGB1, GABPA, HP1BP3, COMMD6, TRIM37, ZNF438, HLF, BLM, FAAP24, ZNF610, SOX13, ZNF649, COPS2, SF3A2, PSMA6, ZNF718, ZNF575, AFF3, NUP42, KLF16, NCOA3, ZNF627, ZMAT2, SNAI1, ZBTB33, ZFHX3, ATF6, WNT5A, CHD1, ZNF496, ZNF280D, NCOA4, ZNF836, TET3, EIF2AK4, ZNF449, ACTR3C, CDK8, ZNF555, ITCH, ZNF280C, ZNF217, ZNF547, ZNF619, ZC3H3, FOXJ2, MPG, PRDX3, PURB, ZNF711, MSC, SIRT6, ZBTB49, H1-4, ZNF343, E4F1, GATAD2A, VEZF1, E2F8, ZC3HAV1, ATR, ZNF284, ARID3A, CXXC5, POLE4, FOXK2, ZNF230, ZFAND5, GLI1, PHF20, LZTS1, HCFC1, CAMK2A, RNF31, ZNF180, ZNF536, IRAK1, ZNF576, PIKFYVE, KLF11, NR2F6, LTN1, AR, RFX3, POLR1B, KDM5C, PROX1, RGS9, GATA3, PLXNC1, ZNF415, TRPS1, ZSCAN20, FER, SGSM2, MEF2A, CARD14, CYP1B1, PRR12, ZNF470, AFF4, CARF, HDAC10, ZBTB14, ANAPC2, ZNF396, SSBP2, ID1, CC2D1B, CUL4B, RFC1, ZNF44, ZNF880, EXOG, ZNF641, KANSL2, CDK5RAP3, MACF1, NSD1, TAF6, ZNF813, MTA1, ZNF524, APEX1, HDAC2, PEX14, BCL3, HNRNPD, ZNF7, CTBP1, TGFB1, CENPA, PHF21A, PBX1, DRAP1, PRIMPOL, ZFPL1, CIC, ZNF528, GTF2H3, TRIT1, PLXNA2, ZNF329, SIK1, TRIM33, ZNF418, CBFA2T2, ZNF439, SNAPC2, ZNF79, PDS5B, ZKSCAN4, ZBTB7A, ZNF385C, MIDEAS, ELF5, ZNF792, SKIL, NLRP3, ZNF607, TRIM5, DR1, POU5F1B, ZNF189, ZNF580, H1-10, MYCBP, ZEB2, ZNF557, RAPGEF4, ZHX2, SUPT6H, FOXP2, HIPK2, TLR3, FOXM1, KIAA1958, ZFR, USF2, WRN, ZNF776, ZBTB18, ZNF835, CUL3, CDKN1A, CNOT8, ZBTB10, SOX4, SERTAD1, EBF2, TIGD6, IKZF1, HIC2, KRAS, TSHZ2, TSC2, CRTC2, PCBD1, TCF7L1, TADA3, ZNF517, APOBEC3A, TERF1, CERS4, AHCTF1, CTBP2, ZNF26, RBM20, TBX15, KIF15, ZNF385D, RBAK, CD36, MAPK11, ZNF570, KDM5A, S100A12, LHX4, NCOR2, UBN1, HMGB2, MIER3, MYRF, ZNF20, E2F1, CUL5, ZNF37A, ZFP36, CYLD, ZNF598, NRL, TIGD7, ZNF561, ZNF485, NR3C2, ATXN7, ZEB1, STK3, JRKL, FANK1, SIX1, ZNF138, EZH2, ZNF888, MXD4, KLF6, ZNF746, SLC39A10, ZNF687, RUNX3, PRDM10, GTF3A, CIB1, SUFU, MAML1, CASP8AP2, ANXA4, PATZ1, ZFAT, ZNF548, ZNF592, VAV1, ZNF787, POLRMT, KNTC1, PRKD1, ZNF597, JADE1, STAT3, INF2, RNF25, RBBP7, USP7, MBNL3, ANXA3, NEIL1, ZHX1, TRIM25, TAF1C, YOD1, ADAMTS17, RBPJ, MBD1, E2F4, SCAND1, ZNF668, KMT2D, ZNF416, RUNX1T1, TAF10, ZNF558, GTF2IRD1, BATF3, ZNF490, FARSB, TRAFD1, NFKB1, BRF1, PLXNA1, MED12, POU6F2, TCEA2, TAF8, LARP1B, ZNF714, HIRA, TOX2, TUB, ZSCAN5A, FBXL19, TICAM1, ZNF845, ZFP82, ZNF738, HES6, RGCC, XCL1, TDP2, PRDM4, ZNF699, CNBP, HOXB7, PLXNA3, ARNT, ZNF394, NOCT, PSPC1, EGR2, HIC1, RAPGEF5, ZNF395, BCL11B, RFX8, MED13L, ZNF318, ZNF222, DDRGK1, NLRP12, ZNF823, EPM2AIP1, ZNF341, MLLT10, RERE, SRF, FOXN2, ZNF250, SP3, LYL1, MYPOP, ZFX, MTERF3, IRF2BP1, HELZ2, TRIM23, UBP1, ZBTB20, IQCN, ZBTB17, MTA3, IRF5, KLF9, ID3, MYT1L, PIAS1, SGK3, RFXAP, ZNF605, ZNF785, STK16, HLTF, SNURF, MLLT3, PNKP, TRIM21, POT1, TAF6L, ESR2, ZFP36L2, TIGD3, ZNF90, FANCD2, GRHL1, ZNF736, GTF2H2, KCMF1, ZNF831, ZNF582, SKI, ZNF780A, ZNF160, ZNF747, MTA2, NCOA7, ZFP1, CSRNP2, BMP2, CTH, MNAT1, ZNF337, CCNT1, ZNF706, TOPORS, UBR4, HIF1A, ZNF709, EDF1, TRIM13, TRIM34, PHB2, KAT6A, UBE2K, GMEB2, ZNF300, TAF3, KIT, NFE2L3, ZNF696, MAFG, ADAM8, IKZF4, MLXIP, RREB1, BACC1, ZNF282, ZNF827, CITED2, STAT4, MSL3, MAFK, ZNF317, CCDC17, PBX3, MBNL1, ZNF43, ZNF398, GTF2I, FANCA, AIM2, ZNF569, NFRKB, CGAS, TAF2, ZNF219, LGALS9, RHEBL1, EIF2AK2, SNRPC, UBC, CGGBP1, RNF41, TSHZ1, BMAL1, ZNF41, GOLGB1, CSDE1, RPL7A, ZNF606, TBPL1, STAT5B, IRAK2, DNAAF9, ZNF430, SMARCD3, ZNF655, ZNF583, NFIB, TRIM62, THAP4, FLI1, ZNF2, GAS7, MAFB, PRKCB, ZNF224, RIPK2, ESRRG, ZSCAN22, PPARA, HSBP1, BRMS1, CEBPG, RARB, HDAC9, ITGB2, HDX, NR4A1, MKRN1, ZNF25, CREM, ARRB1, PIM1, ZNF226, ZNF441, HSF1, ZNF347, MBD2, TFDP1, MEIS1, VGLL3, DPF3, DTX1, RELB, MEN1, U2AF1, CDC5L, TLE3, SORBS2, ATRX, YY1, DEPDC4, LMO2, CERS5, NHLH2, PIN1, TFDP2, HNRNPA1, ZNF844, DUS3L, HIVEP2, SRCAP, AKAP8L, NR5A2, ETV3, ZBTB40, TCF25, NHLH1, BRD9, ZNF691, EZH1, ADNP, ZFP90, ZFP92, CCDC124, NPAS3, ZNF324B, ZNF32, ZNF512B, FARSA, IKZF2, L3MBTL1, PPP1R21, ID2, SCAPER, RORA, MAP3K13, HDAC3, RUNX1, DDX3X, RIPK1, LSR, BRD7, NFYB, TFE3, PCBP1, ERF, JRK, ZNF600, ZNF493, PARP12, ZBTB35, BTRC, PARP10, ZNF853, TRMT1L, NACC2, TTF1, MED16, EPHA5, ZNF616, RIOK2, MXI1, UBTF, RYBP, ZBED11, PLAG1, ZNF799, GCFC2, LYAR, TRIM28, ZNF142, ZFTA, SIRT1, ITGB3BP, NFE2L1, ZNF184, NR1D1, BATF, POU2F1, PREX1, ARID4A, DNA2, ZNF773, ZNF121, ZNF426, NCOA6, CREB1, SNAPC4, CBL, ZNF319, PDCD7, ZNF749, HDAC1, CHD4, SUMO1, NEB, APBB3, FLYWCH1, DDX5, ZBTB3, ZIK1, ZNF710, ZNF614, POLG, CUX1, ZNF677, MECP2, THYN1, ZC3H7B, ZNF232, ZNF208, ANKRD30A, BRCA1, STAT2, ZNF814, HMG20B, CARD11, PTEN, NR1I3, GTF2IRD2B, BNC2, SOX5, SKIDA1, ZNF850, ZNF276, ZKSCAN5, SIX4, MYBL2, NFIX, GPR155, EBF4, ARID3B, HEY1, CCDC71, SMAD2, POLK, ZNF638, ZNF503, QRICH1, U2AF1L4, ARID2, ZNFX1, CPSF4, POLR3A, NFKBIZ, POLE3, ZNF480, ZNF654, WDHD1, CENPT, ZNF106, ZBTB47, HMGB3, EIF3K, MED1, PLSCR1, PSMD12, HMBOX1, MSH3, RB1, THAP8, PYCARD, RIGI, DDB2, ZMYM2, DPF2, ZNF93, ZNF852, ZNF92, LMO4, GON4L, TDG, ZNF333, EID2, ZNF701, MORC3, E2F5, ZNF546, BIN1, ZXDB, ZSCAN9, ZNF518B, STRN3, CHURC1, SPDEF, ZMYM6, ZFP64, HNRNPL, AKAP8, RECQL, CREBZF, PARK7, EAF2, MALT1, CDK9, ZNF703, ZNF283, FOSL2, ZNF721, SSH1, KAT8, TLR4, TP53BP1, EOMES, ATF5, ZNF296, ZNF839, ZMYM3, TRIM8, TUT4, ZNF19, ZNF74, TFCP2L1, ZNF518A, POLR2K, BAZ2B, MZF1, AP5Z1, TAF12, ZSCAN12, ZC3H14, HOXB4, ZBTB34, TERF2IP, SREBF2, CDK7, CREB3L4, PER3, ZNF514, HMGXB3, MAX, KLF10, PER1, KIAA1549, MGA, ZBP1, PEG3, THRA, CREB3L2, MBD3, SIRT2, RNF2, ZNF83, ZNF613, ZNF397, ZNF658, ATM, TIGD1, ZNF554, DAP, TOE1, NFKB2, PLEK, ZNF550, POLB, FLNA, MN1, ZNF782, MEOX1, ZNF519, CAMTA2, TMF1, L3MBTL4, MAPK3, SPI1, SP1, NFKBIA, RFX2, CUL2, ZNF510, MEF2C, REL, PLEK2, ZNF140, TFEB, MDM2, OTULIN, PRKCZ, RPS27A, ZNF169, ZNF665, ZC3H7A, ACTR3B, ZNF511, GABPB1, VEGFA, ZNF69, TRAPPC9, GTF3C2, ZNF532, ZNF225, ZNF578, POLA1, KLF13, GLMP, CHAMP1, WWP2, TRAF2, POU5F2, ZNF391, ZNF345, SLC2A4RG, PLAGL1, DACH1, HAVCR2, SKOR1, BRD8, TRERF1, NRBF2, MAVS, ZNF143, TNFRSF4, SMARCA2, CSRNP3, PELI1, ELF4, PURA, MIS18BP1, ZNF559, BRD4, ZNF443, SGK1, HMGA1, ZNF674, TAF5L, RBSN, ZSCAN32, TLE4, TSC22D3, ZRSR2, TAB2, H1-1, ZC3H18, TAF11, SMAD1, ZNF713, ARHGAP35, ZNF266, ZNF586, KLF3, SMARCA1, ZNF445, ZNF594, MTDH, POU2F2, ZBTB16, PAXBP1, ZNF646, ZNF512, NOD2, TRAF3, ZNF77, TAF1B, ZNF621, CNOT4, HELZ, SUPT16H, SPIB, OPRD1, DEK, ZBTB41, MED13, ZNF410, TP53, MYNN, MXD3, THAP7, UHRF2, HNRNPU, SP140L, THAP11, SOX6, ZNF577, ZNF671, RHOXF1, COPS4, YBX1, E2F6, FUS, FAM171B, PRDM5, PIDD1, NPM1, ZNF566, UHRF1, SMARCD2, ZNF771, ZFP69, GEN1, ZNF568, ZNF326, MED6, ZNF527, PPARGC1A, ZNF444, ZNF48, ZNF599, ZNF174, ZNF786, ZFP62, NDP, NR4A3, PCNA, SMAD4, TOX, TAB1, NR1H2, ZFP30, ZBTB21, MTF1, DEPDC1B, ZNF277, BOLA3, WWTR1, MIER2, TGS1, DHX36, ZNF692, BCL10, YEATS4, BMI1, DMC1, MLX, MSANTD4, ZNF12, NFE2L2, ZNF791, MRTFA, TCF3, RNF166, SLC4A10, ZNF469, ELK4, POU6F1, LCOR, ZC3H4, NR2F2, ZNF202, TIRAP, CREB5, BTAF1, TCF7L2, TCEAL8, MBNL2, ZNF540, ZFP37, MTF2, USF3, H1-5, ZNF35, TRIB3, BLZF1, ZNF672, NDC80, JUP, ZNF615, ZNF595, PLPP3, EBF1, MSH2, PSMC5, RBM22, PPARD, ZBTB7B, ZFP36L1, E2F7, CUL1, CCNT2, KLF12, CITED4, MYSM1, GAS6, ZNF681, UBB, DMAP1, PRAM1, ZNF335, ZNF264, RAI1, SP4, ZNF777, CRAMP1, TLE5, PPARG, TERF2, EED, SHH, IRF1, MINK1, PIAS2, ZNF71, ZNF567, HDAC4, EP300, BANF1, ZSCAN25, ZNF765, RNF114, ZNF429, PRNP, AKT1, JAZF1, TONSL, MRTFB, CLOCK, PML, GLI3, FOXN3, PSMD11, ZNF132, DLX4, ZKSCAN7, ZNF541, SPEN, ZNF80, LCORL, SAFB, NCOA1, ZNF431, CTNNBIP1, NR4A2, NOC4L, PCBP2, MXD1, UFL1, MEIS2, ZNF235, ARID5B, VDR, SUPT5H, ZNF697, PBRM1, POLR2L, BTG2, SIN3B, CHD6, MSH6, CD40, SIM2, ZBED3, LARP7, ZNF18, ZFY, PRKCI, KDM2A, TRAF6, TRIM38, TRIM14, BAZ2A, SIRT3, REPIN1, DVL1, PRIM2, ZNF8, FHL2, TARDBP, POLH, SSH2, EXO1, NR1H3, BPTF, KAT7, IL1B, ZC3H13, SREBF1, COPS3, FOSL1, TET2, ZBED8L, ZNF28, ZMAT1, THRB, TRAF4, ZNF862, NAB2, ADGRG3, ESRRA, ZUP1, MEF2D, IKZF5, FOXJ3, ZMYM1, TAF9B, KDM5D, MKRN2, DNAJC1, MTPN, ZNF704, ZBED2, TOP1, TCEAL1, SON, TIPARP, ZNF195, ZNF124, ARRB2, PRMT2, GTF2F2, FOSB, TRRAP, MAZ, RELL2, SMARCAL1, JUND, ZSCAN29, ZMYND10, HOXB2, BACH2, TBX19, MAML3, SUB1, PLXNB1, ZNF22, HNRNPDL, KEAP1, ZNF644, NFAM1, ZNF99, HDAC6, PPP3CA, DNAJC2, BUD31, ZNF155, TIA1, ZGPAT, ZNF768, MAFF, ZNF618, NUFIP1, ZNF248, KMT2B, TRADD, ADNP2, ZNF783, ETV2, GABPB2, ZNF354B, ZBTB1, HIVEP1, BRF2, PCGF6, ZNF700, HOXA1, DUSP12, EGLN1, ZNF433, SMAD3, GATA6, MTERF1, ZNF304, CBFB, NFATC1, HHEX, FOXP3, CHCHD3, SIVA1, LIG3, GTF2H1, HDAC7, ZXDA, POLR2J, SMAD7, CAMK1D, ZNF460, TFAP4, TBP, RCOR1, UBE2N, ZNF484, TCF4, TRAF5, TRAK2, ZNF563, TLE1, ZNF146, ZNF331, ZNF675, ZNF101, SLC22A4, ZNF766, ZBTB4, GLYR1, RBCK1, PRKCH, ZNF260, ZNF821, ARID5A, PABPN1, PAXIP1, ZNF16, CREBBP, HLX, SAV1, SLC30A9, RIPK3, CASZ1, NME2, RBM10, ZFP3, KDM2B, CNOT7, NUCKS1, ZNF263, SETDB2, ZNF626, ZNF23, HOXA5, POLI, CFLAR, NRIP1, HMGXB4, BTK, HSF4, RPL36A, CHRAC1, MUS81, DCP1A, ADAMTS19, ZNF117, NFIL3, ZNF354C, THAP3, ZFP91, TCF19, HES1, TSC22D4, ZNF669, CAPN15, NABP2, DBP, POU3F1, TSC22D2, ZNF66, RNASEH1, ZNF316, PMS1, ZNF596, RAD21, ARID4B, ZNF462, ZNF236, MAPK1, RNASE2, ZNF609, ZNF483, ZC3H8, DEPDC7, ZMYM4, RFX5, FZD6, OLIG1, MID2, CACTIN, ZNF281, GCM1, SMARCA5, CREBRF, SATB2, MTERF4, ZNF442, POLQ, ZNF573, H1-2, ZNF764, CSRNP1, PRDM6, SUV39H2, ELF2, HOPX, NFXL1, RNF14, APOBEC3G, NOAZFP, ZBTB24, CENPB, ELK1, PER2, HR, BHLHE40, ZNF620, ZNF793, ATF4, ZNF75D, EGR1, ADAR, TNFSF4, RFXANK, MACC1, RUNX2, ZBTB46, KLF8, POLR2E, ZNF274, ZNF804A, ZFP69B, RCAN1, ZNF182, TRIM32, POLM, ZC3H15, LARP4, VENTX, FMNL2, MBTPS2, DDR2, ABL1, ZNF507, ZNF585A, SP2, KAT2B, MKRN3, RBL1, ZNF408, FOXO3, ZMYM5, SMARCC2, GULP1, GTF2F1, MAPK9, FOXP4, C14orf39, PHB1, AHDC1, ZNF564, ZNF717, TXK, THAP6, SCML1, JMY, HCK, ZNF513, ZC3H11A, TAF1, ZNF57, ZNF516, NFKBID, SMARCE1, ZNF763, ZSCAN21, TCFL5, ATF1, AFF1, IKZF3, SOX8, ZNF549, PRDM8, PCSK6, BCL11A, HMOX1, ZNF770, MYC, PGBD1, PPRC1, XBP1, SMARCD1, MET, ZKSCAN3, HOMEZ, DVL2, PA2G4, ZBTB43, DAXX, ELF3, YBX3, ZNF562, NONO, LARP4B, ZNF473, HOXB3, E2F3, HMGN1, ATF7IP, ZNF24, MRPL28, ZBTB26, TRIB1, ZNF500, RPS6KA4, PHTF2, ZGLP1, ZNF829, TOX4, SIGIRR, BCLAF1, PAX8, GLIS3, SMAD5, RAB11FIP4, ZNF543, CERS2, PGR, IQGAP1, LRRFIP2, ZNF384, ZNF688, MED24, ZNF487, EWSR1, ZMAT5, RFX7, KLF4, KLF7, JDP2, ZNF81, CEBPA, HSF2, ZSCAN18, ZNF302, SANBR, SFPQ, TRMT1, FIZ1, ZNF10, ZNF772, HINFP, ATF2, MED23, GFI1B, ZFP2, ZNF525, ZNF257, CXXC1, ZNF708, ZNF891, REXO4, DEPDC5, ZNF273, NLRC5, STAT1, BANP, SUV39H1, ZNF784, ZNF622, ZNF468, STAT6, HBP1, APTX, IRF3, RAD51, NFIC, CTCFL, TCF7, USP39, SETDB1, ZNF211, ZNF197, S100A8, PTTG1, ERC1, SIN3A, ZBTB42, PREX2, ZNF286A, UBA52, SNAI3, TSHZ3, ARID1A, RBM27, BOLA1, ZNF883, GPATCH8, PTCH1, ZNF354A, SMARCA4, NCOA5, ZNF185, TAF1A, ZNF385A, ZBTB37, TAF7, ZNF670, CHD9, ZNF579, ZBTB38, MTERF2, MITF, RBM5, PINK1, MSANTD3, ZNF181, THAP5, ZNF502, TSC22D1, IRF6, CEBPZ, SETBP1, ZNF254, FEN1, TAF4, ZNF664, BEX1, ZZZ3, SMUG1, ASH1L, RELA, RARG, ZNF141, NFKBIB, NEUROD1, RNF113A, GLI4, ZBED4, DEPDC1, MDM4, DDIT3, RC3H2, EBF3, ZNF565, RLIM, FOXP1, GZF1, ZNF521, ZNF775, ZNF383, NOTCH1, NR2E3, ZNF680, CREG1, CBFA2T3, EIF3C, MYD88, TAL1, ELF1, MSRB2, H1-0, SMC3, ZNF678, NR3C1, THAP2, ETS2, LPP, RLF, ZNF34, UNG, SEMA4A, ZSCAN10, CREBL2, ZNF3, ZNF611, MIER1, ZNF684, RBL2, USF1, ZSCAN31, TNFSF11, ARID1B, ZNF816, SMARCC1, ZNF461, ETV5, TDP1, ZNF205, FUBP3, EDA, CIITA, SOX11, SYK, ZNF875, ZNF91, JUN, ZNF350, BRPF1, IRF4, XPA, APOBEC3B, ZKSCAN8, ZNF212, ZNF425, MED14, SUPT4H1, SART1, SMAD9, ZNF256, CERS3, ZNF805, NCOA2, ZNF740, ZNF761, SIM1, POLR2A, ZNF780B, DNMT1, ZSCAN16, LRP6, ZKSCAN2, WIZ, TAF4B, BMPR1A, ETV7, GADD45A, ZNF544, ATF7, REV1, GTF2B, SSBP4, PQBP1, TFCP2, ZBTB6, SHPRH, ZNF581, AHR, IRF2, KRABD5, KDM5B, ZNF432, CTNNB1, ZNF436, PARP1, ING4, NRF1, KLF2, ZNF419, MNT, ZBTB45, ZSCAN30, MAPK8, ZNF529, ZDHHC11, BCOR, ESR1, MRRF, HOOK2, SSRP1, ZNF446, RARA, PRDM11, KAT6B, LEF1, HNRNPK, EP400, ZNF428, PRKCQ, TRIP11, FUBP1, LIG1, CHP1, LRRFIP1, GATA2, ZNF846, HSF5, LIN54, ZBED5, MBD4, RBM26, ANKZF1, ZNF585B, PKHD1L1, CIZ1, ZBTB32, STRN, TLR2, ZNF215, MYBBP1A, PSMD10, PPP2R5B, SCML4, TAF1L, CTCF, EEA1, ZNF630, NFATC3, BACH1, CRTC3, RNF125, CD40LG, NLRC4, TET1

Column: mmc5.xlsx-SupplTable5_Signatures-Supplemental_table_5_Genes_in_the_signatures_of_youth_and_aging_Related_to_Figure_6
Caption: upregulated in the young or aging (232 genes upregulated in the elderly) (Figure S6A; **Table S5**)  Table S5. Genes in the signatures of youth and aging, related to Figure 6
Genes (267): NIPAL3, EPHA1, SOS2, SOCS3, BACH2, GPBP1L1, MYBBP1A, SNX18, ELP1, METAP1, SHISAL2A, PILRB, TCF7, TUBGCP3, GOLGA3, ZNF827, ARHGEF5, TNFRSF25, IPO7, RFLNB, ALKBH4, COPG1, LGALS3BP, SMPD1, HCAR2, NIPSNAP1, SLC16A10, MAP3K4, MYOM2, ABI2, XRCC1, ATG13, RNF144A, CEP41, SIRPG, PPAN, CNOT3, IPO4, AIFM1, BEX4, TOP1MT, DDX24, BCL9L, PRKCQ, NUP98, TBC1D14, MACF1, PPIF, RASSF5, RORC, PHF12, DGKD, ZNF574, JMJD7, SLC25A6, ZNF609, RSL1D1, CASS4, USP7, PRXL2B, CD8A, REXO4, GALNT14, SIN3A, MMP28, FMNL1, SLC71A1, TECPR2, NSG1, TMIGD2, USP11, PLEKHG4, TRIM28, TSC2, TRMT112, ZNF248, SLFN5, RNF157, AIRIM, ERBIN, PRKCH, ASPH, GEMIN4, REG4, CYP2J2, WDR43, UTP14A, MYLIP, PHRF1, LRRC61, POLD2, SIK1, SAMD1, APBA2, KLHL34, SERPINF1, EXOC2, QRICH1, PLEKHA1, KREMEN1, KDM2A, FBL, LCP2, BAGE3, GATD1, ZFP36L2, FCMR, UBASH3A, NT5E, ITK, PIK3IP1, CLDN7, SEH1L, ALDH4A1, NLRP6, SATB1, CACHD1, GOSR1, BCL10, SPATA13, MTA3, PDE7A, ZKSCAN2, DFFA, SIPA1L2, CD8B, TESPA1, ZNF792, ZNF805, OBSCN, EEIG1, RNPS1, CYTH1, ST6GAL1, MAGEF1, TECPR1, TKFC, FRYL, NFAT5, ADNP2, PAG1, AHSA1, TMEM236, DCP1A, DENND2D, ARHGAP10, TRABD2A, LRPPRC, USP47, LGMN, MED12, IL7R, KIAA0586, RGPD8, THRA, IYD, AQP3, ZMYND8, MRM3, TMEM87B, PI4KA, RPS4X, COG1, ESYT1, MKS1, CD96, ZSCAN18, ARHGEF4, ZNF48, RBMX, SGO2, AGMAT, BBS1, PHGDH, QKI, NLRC3, LRRN3, CD248, MKNK1, AMIGO1, CERK, LEO1, CBLL1, SCML4, SLA2, EDAR, C5AR2, ZNF500, TCL1A, RAPGEF6, KCNA3, CCDC86, SCAF4, BPTF, CD3G, MFGE8, TOB1, SNRPN, S1PR1, SELPLG, PHF20L1, AREL1, BRAF, KMT2E, CCR7, CNR2, WDR59, IVD, CERKL, FOXJ1, OXA1L, HSP90AB1, PTPRCAP, PTCH1, ANKRD17, CD27, CNN2, SBNO2, PIK3R4, HCAR3, IARS1, FLNB, SFRP5, TBXA2R, PJA1, NOL6, SPIN1, PEX26, UBE2Z, POLR1B, TMEM204, HEATR1, NUP153, AK5, SCRIB, SMARCE1, SLC3A1, ALKBH2, MINDY2, PDAP1, PPIAL4G, ZNF395, IFT140, PIK3CD, N4BP3, SPTBN1, NAT10, NOG, NMT2, BIN1, CST7, IL2RG, ECRG4, CPNE5, CDK5RAP2, GOLGA8A, MEF2A, AEBP1, ERLIN1, NOMO3, U2AF1, ZBTB10, PRKAR1B, ITM2C, LDLRAP1, CBFA2T2, SPTY2D1

Column: mmc5.xlsx-SupplTable5_Signatures-Unnamed_4
Caption: upregulated in the young or aging (232 genes upregulated in the elderly) (Figure S6A; **Table S5**)  Table S5. Genes in the signatures of youth and aging, related to Figure 6
Genes (180): CD68, SKIC8, SLC9A9, SLC71A2, HMOX1, ATP2A3, PBX3, IGFBP7, MIA2, ATP5MF, PLCB2, IL2RA, PEX16, ANXA2, SUSD1, SLITRK4, AVIL, KRTAP9-9, SYT11, WDR83OS, GLMP, LSG1, ADAM30, ZBP1, SLX1A, MS4A6A, KYNU, DEFB127, GXYLT1, C1orf162, CBX1, DENND1B, PLEKHO1, LINGO2, NKIRAS1, PLAAT3, UBALD1, ZNF695, PLA2G7, CHN1, SLC25A43, HAVCR2, WARS1, ADAP2, FBN2, CD70, CD300LF, CHCHD2, SLC27A3, ALDH2, MRPL37, AKR1C3, MT1G, CD244, RNF133, SLC39A1, SCARB2, MS4A14, VENTX, MRPL15, CD300C, CX3CR1, CUEDC1, MAFB, EHD4, SLCO4C1, MT1A, CACNB4, TRIM64, RHOC, ATP6V0A1, ODAD3, C17orf58, KLF4, ADAP1, GABARAPL1, SFTPD, NENF, ETFDH, CAVIN3, DYNLL1, ACAA2, MANBAL, HOXA6, HACD1, TNF, PDGFRB, ANO6, RCBTB2, TTC38, PLPPR3, GREM2, CYP1B1, KCNMB1, ANXA1, COMMD3, DUSP23, MYL6, RECQL, NDST1, CEBPA, COX16, NPC2, ARPC3, TDRD7, CD86, S100A10, SPIDR, AHNAK, DUSP5, STX8, NPEPL1, NME8, TRIM69, TTYH3, TLR7, UBE2E2, PTPMT1, FAM50A, TMEM62, NUDT3, PEA15, HES4, MEOX1, RNASE4, GSTO1, AP2S1, MYOF, PTRHD1, CDKN2B, SLIRP, SLC16A6, CAPZB, CCDC12, SSBP2, IGFBP3, CIB1, CAVIN1, S100A4, PTX4, SH2D1B, UTP6, PFN4, BST2, ZDHHC1, TICAM2, DDO, TMOD2, ASGR1, ASIC5, VCAN, P2RX7, NSMF, GLIPR2, SERPINB8, DHRS9, RAMP3, CASZ1, TRIM7, SDF2, CFH, MMP16, RAB2A, PATL2, PLA2R1, CENPW, PAQR4, LMO2, FERRY3, SLC2A6, RHOB, ITPRIPL2, ADCYAP1R1, OR4L1, EXOC7, DHRS4, C3AR1, BLVRA, AAMDC, CGRRF1
